Paper: PMC5743204
Gene lists read by software from the paper's tables and supplementary files (Rummagene). Names were converted to human gene symbols, whatever the organism studied; row order is not kept.

Column: v1.xml-Table_5-Antibody
Genes (6): GPC3, POU5F1, AFP, TNFRSF8, HLA-G, PDPN
